Paper: PMC7000380 (part 1 of 2)
Gene lists read by software from the paper's tables and supplementary files (Rummagene). Names were converted to human gene symbols, whatever the organism studied; row order is not kept.

Column: Table_4.XLSX-sheet1-Unnamed_3
Caption: cancer prognosis, Frequently occurred COME events (occurred in at least 3 distinct cancer types, **Supplementary Table S4**)  Click here for additional data file
Genes (1991): ABCA6, ABCA8, ABCB1, ABCB4, ABCC2, ABCC8, ACADL, ACAN, ACER1, ACMSD, ACOT12, ACOXL, ACTA1, ACTBL2, ACTL6B, ACTL8, ADAM12, ADAM19, ADAM23, ADAM32, ADAMTS10, ADAMTS12, ADAMTS14, ADAMTS16, ADAMTS18, ADAMTS19, ADAMTS2, ADAMTS5, ADAP2, ADARB2, ADCY1, ADCY2, ADCY4, ADCY5, ADCY8, ADCYAP1, ADCYAP1R1, ADD2, ADHFE1, ADORA3, ADRA1A, ADRA1D, ADRA2B, ADRA2C, ADRB1, AEBP1, AFAP1L2, AFF2, AGR2, AGT, AGTR1, AJAP1, AK5, AKR1B1, AKR1B10, ALB, ALDH1A2, ALDH1L1, ALDH3B2, ALK, ALKAL1, ALKAL2, ALKBH3, ALOX15, ALOX15B, ALPL, ALX1, ALX3, ALX4, AMPH, ANGPT4, ANGPTL2, ANK2, ANKRD22, ANKRD24, ANKRD34B, ANKRD34C, ANKRD45, ANKRD53, ANKS4B, ANO3, ANO5, ANO7, ANPEP, ANXA9, AOX1, AP1M2, APBB1IP, APC, APCDD1, APCDD1L, APCS, APOA5, APOBEC1, APOBEC3A, APOBEC3C, APOH, APOL6, APOM, ARHGAP20, ARHGAP22, ARHGAP24, ARHGAP4, ARHGDIB, ARHGDIG, ARHGEF9, ARL10, ARL4C, ARL6IP6, ARMCX1, ARMCX3, ARMCX6, AS3MT, ASCL1, ASCL2, ASGR1, ASPG, ASPNAT, ASTL, ASTN1, ASTN2, ASXL3, ATCAY, ATP10A, ATP13A4, ATP13A5, ATP1B2, ATP6AP1, ATP7A, ATP8A2, ATRNL1, ATRX, AVPR1A, AZGP1, B3GAT1, B3GAT2, B3GNT7, B4GALNT2, BAALC, BAIAP2L2, BARHL1, BARX1, BASP1, BATF, BATF3, BAZ2B, BBC3, BCAP31, BCL2L14, BCL6B, BCL9L, BEND4, BEND6, BEST3, BEX5, BGN, BHLHE22, BHLHE23, BICC1, BMAL2, BMP3, BMP6, BMP7, BMPER, BNC2, BNIPL, BRINP1, BST1, BSX, BTBD19, BTBD3, BTNL2, C10orf53, C11orf87, C12orf42, C12orf56, C14orf39, C15orf62, C16orf82, C17orf107, C17orf58, C1QL1, C1QL2, C1QTNF1, C1QTNF12, C1QTNF2, C1QTNF6, C1orf210, C1orf94, C2CD2, C2CD4B, C4BPB, C5orf52, C6orf132, C8orf48, C9orf152, C9orf78, CA10, CA3, CA4, CA7, CA8, CABCOCO1, CABP7, CACNA1A, CACNA1E, CACNA1G, CACNA1H, CACNA2D1, CACNA2D3, CACNB2, CACNG2, CADM2, CADPS, CALCA, CALCB, CALCR, CALHM3, CALN1, CALY, CAMK4, CAMKV, CAND2, CAPSL, CARD16, CBLN1, CBLN4, CBX5, CCDC120, CCDC13, CCDC198, CCDC22, CCDC3, CCDC80, CCDC81, CCDC9B, CCK, CCL1, CCL18, CCL22, CCL5, CCL7, CCL8, CCNA1, CD200, CD248, CD300E, CD300LD, CD300LG, CD34, CD68, CDC42EP5, CDC50B, CDH10, CDH11, CDH13, CDH18, CDH2, CDH23, CDH6, CDH7, CDH8, CDHR1, CDK15, CDK5R2, CDO1, CDX2, CEACAM1, CELF2, CELF3, CELF4, CENPV, CERKL, CETN2, CFB, CFI, CFTR, CGREF1, CHAT, CHD3, CHGA, CHGB, CHL1, CHODL, CHP2, CHRDL2, CHRM1, CHRM2, CHRNA4, CHRNB2, CHRNB4, CHRNE, CHST13, CHST2, CHST6, CHST8, CHST9, CHSY3, CIDEA, CIITA, CILP2, CIMAP1B, CIMIP1, CKMT1B, CKMT2, CLCN5, CLDN10, CLDN11, CLDN4, CLDN6, CLEC11A, CLEC12B, CLEC2L, CLSTN2, CLU, CLVS1, CLVS2, CLXN, CMKLR1, CMTM3, CMYA5, CNGA3, CNIH3, CNKSR1, CNN1, CNR1, CNRIP1, CNTN1, CNTN2, CNTN5, CNTN6, CNTNAP2, CNTNAP5, COCH, COL11A2, COL15A1, COL16A1, COL19A1, COL1A1, COL1A2, COL22A1, COL23A1, COL25A1, COL28A1, COL2A1, COL4A1, COL4A2, COL4A3, COL4A4, COL5A1, COL5A2, COL6A2, COL7A1, COL8A1, COL9A2, COLEC12, COMP, CORO2B, COX6B2, COX7B, CPA4, CPAMD8, CPEB1, CPLX2, CPNE2, CPNE5, CPNE8, CPT1C, CPVL, CPXM1, CPZ, CR1L, CRABP1, CRCT1, CRHR2, CRIP3, CRISPLD1, CRMP1, CRTAC1, CRYGN, CSDC2, CSF2, CSMD1, CSMD2, CSPG4, CST6, CTNNA2, CTNND1, CTNND2, CTSS, CTXN2, CUX2, CWH43, CXCL1, CXCL12, CXCL5, CYBRD1, CYGB, CYP11B1, CYP17A1, CYP26B1, CYP27A1, CYP4F11, CYS1, CYTH4, CYTL1, CYYR1, DAB1, DACT2, DAPP1, DBH, DBX1, DBX2, DCC, DCDC2B, DCHS2, DDAH2, DDC, DDIT4L, DDX25, DEFB132, DEGS2, DEMA1, DENND2D, DGKG, DGKI, DGKZ, DIO1, DIO3, DIPK1C, DKC1, DKK2, DKK3, DLEU7, DLGAP4, DLK1, DLX1, DLX4, DLX5, DLX6, DMRT1, DMRT3, DMRTA2, DNAH10, DNAH9, DNASE1L1, DNASE1L2, DNM3, DOC2A, DOCK2, DOCK3, DOCK8, DOCK9, DOK5, DOK6, DPP10, DPP6, DPY19L2, DPYS, DPYSL4, DPYSL5, DQX1, DRD1, DRD2, DRD3, DRD4, DRD5, DSC3, DSCAM, DSCAML1, DUOX1, DUOXA1, DUSP19, DUSP26, DUSP9, DYDC1, DYDC2, DYNLT5, DYSF, DZIP1, EBF3, EBF4, EBP, ECRG4, EDAR, EDIL3, EDN2, EDN3, EDNRB, EFCAB10, EFEMP1, EFEMP2, EFS, EHF, EIF4E1B, EIF4E3, EIF5A2, ELAVL3, ELF1, ELF3, ELMO3, ELN, ELOVL2, ELOVL4, EMCN, EMD, EMILIN2, EMILIN3, EMP3, EMX2, EN2, ENTREP1, ENTREP2, EOLA1, EOLA2, EOMES, EPB41L1, EPB41L3, EPHA10, EPHA3, EPHA5, EPHA6, EPHA7, EPHA8, EPHB1, EPHB6, EPHX3, EPHX4, EPO, EPS8L1, EPSTI1, ERBB4, ERC2, EREG, ESM1, ESR2, ESRRG, ESX1, EVC2, EVI2B, EVPL, EYA4, F10, F7, F8, F8A1, FABP1, FABP3, FABP6, FADS6, FAIM2, FAM135B, FAM162B, FAM163A, FAM169A, FAM181B, FAM184B, FAM199X, FAM20A, FAM20C, FAM3A, FAM43B, FAM53A, FAM78A, FAM78B, FAM89A, FBLL1, FBLN1, FBLN2, FBN2, FBXL7, FBXO17, FBXO27, FBXO39, FCER1A, FCHO1, FCRL3, FCRL4, FERD3L, FERMT1, FES, FETUB, FEZ1, FEZF2, FFAR2, FGD4, FGF10, FGF12, FGF14, FGF3, FGF4, FGF5, FGF8, FGL2, FIGLA, FLG, FLG2, FLI1, FLNA, FLRT2, FLT1, FLT3, FLT4, FMN2, FMR1, FNDC1, FOXB1, FOXC2, FOXD1, FOXD3, FOXE1, FOXF1, FOXF2, FOXG1, FOXI1, FOXI2, FOXI3, FOXL2, FREM2, FRG1, FRK, FRMD6, FRZB, FSCN2, FSD1, FST, FSTL1, FSTL5, FTSJ1, FUNDC2, FUT9, FXYD3, FXYD6, FYB1, FZD10, FZD2, G6PD, GAB3, GABRA1, GABRA2, GABRA4, GABRA5, GABRB1, GABRB2, GABRB3, GABRD, GABRG1, GABRG2, GABRG3, GAD2, GAL3ST3, GAL3ST4, GALNT13, GALNT14, GALNT17, GALNT5, GALNTL6, GALR1, GALR2, GAPT, GAS1, GASK1A, GATA1, GATA3, GATA4, GATA5, GBP4, GBX1, GBX2, GDAP1L1, GDF1, GDF10, GDF6, GDF7, GDI1, GFI1, GFRA1, GFRA2, GFRA3, GHSR, GIPC3, GJA4, GJB6, GJD2, GLA, GLB1L3, GLDC, GLI3, GLP1R, GLRA1, GLRA3, GLRB, GLT1D1, GLT8D2, GLYAT, GNA11, GNA15, GNAI2, GNAL, GNAQ, GNB4, GNG11, GNG4, GOLGA8A, GPC5, GPC6, GPD1, GPKOW, GPR12, GPR132, GPR139, GPR149, GPR150, GPR20, GPR26, GPR27, GPR6, GPR83, GPR85, GPR87, GPT, GPX7, GRB7, GREM1, GRHL2, GRIA1, GRIA2, GRIA4, GRID1, GRID2, GRIK1, GRIK3, GRIN2A, GRIN2B, GRIN3A, GRM1, GRM2, GRM3, GRM6, GRM7, GRP, GSC, GSC2, GSDMC, GSG1L, GSN, GSTM2, GSX1, GSX2, GUCY1A2, GULP1, GYPC, GZMB, H1-3, H1-5, H2AC14, H2AC8, H2BC13, H2BC14, H2BC3, H2BC9, H3C1, H3C10, H3C11, H3C3, H3C8, H4C12, H4C9, HAAO, HAND1, HAND2, HAPLN3, HAPLN4, HAS1, HAS3, HAUS7, HBE1, HBM, HBQ1, HCK, HCN1, HCN4, HDAC6, HDAC8, HDGFL3, HECW1, HECW2, HELT, HES3, HEYL, HFM1, HGD, HHIP, HHIPL1, HHLA1, HIC1, HLA-DQA2, HLF, HLX, HMGB3, HMGCLL1, HMGCS2, HMSD, HMX2, HMX3, HNMT, HNRNPH2, HOATZ, HOXA1, HOXA11, HOXA6, HOXA7, HOXA9, HOXB13, HOXB4, HOXB6, HOXB8, HOXC11, HOXC12, HOXC9, HOXD10, HOXD11, HOXD12, HOXD13, HOXD8, HOXD9, HPCA, HPDL, HPSE2, HRCT1, HRNR, HS3ST6, HS6ST1, HSD17B10, HSD17B2, HSPA12B, HSPA1L, HSPB2, HSPB6, HTR1A, HTR1B, HTR1E, HTR2C, HTR3A, HTR4, HTR5A, HTR6, HTR7, HUWE1, HYDIN, ICAM1, ID4, IDH3G, IDO1, IDS, IFI27, IFITM2, IGF1, IGF2BP1, IGF2BP3, IGFBP4, IGFBP7, IGFBPL1, IGFL1, IGSF21, IGSF9B, IHH, IHO1, IKBKG, IKZF1, IL12B, IL17RC, IL17RE, IL17REL, IL18, IL1RAPL2, IL22RA1, IL36R, IL7R, INA, INHBB, INPP5J, INSC, INSM1, INSRR, INSYN2B, INTS11, IQSEC2, IRAK1, IRAK3, IRF4, IRF8, IRX4, IRX6, ISG20L2, ISL1, ISL2, ISLR2, ISM2, ISYNA1, ITGA4, ITGA8, ITGA9, ITGB3, ITGB6, ITIH5, ITK, ITPRID1, ITPRIPL1, IVL, IYD, JAKMIP1, JAM2, JAM3, JHY, JPH2, JPH3, KANK4, KAZN, KCNA1, KCNA3, KCNA4, KCNA5, KCNA7, KCNB1, KCNB2, KCNC1, KCNC2, KCND1, KCND2, KCNE1, KCNE3, KCNG1, KCNH2, KCNH8, KCNIP1, KCNJ12, KCNJ2, KCNJ3, KCNJ6, KCNK10, KCNK12, KCNK13, KCNK2, KCNK3, KCNK4, KCNK9, KCNMA1, KCNN2, KCNQ2, KCNQ3, KCNQ5, KCNS1, KCNS2, KCNV1, KCTD19, KCTD8, KHDRBS2, KIAA1614, KIAA1755, KIF12, KIF17, KIF19, KIF1A, KIF26A, KIF5A, KIF5C, KIFC3, KIRREL1, KIT, KL, KLHDC7A, KLHDC9, KLHL3, KLK1, KLK9, KLKB1, KLRG2, KRT15, KRT16, KRT222, KRT23, KRT5, KRT7, KRT8, KRT80, KRTAP10-10, KRTAP10-7, KRTAP5-4, KRTAP7-1, KRTCAP3, KTN1, KY, LAGE3, LAIR1, LAMA1, LAMA2, LAMB1, LAMB2, LAMC2, LAMC3, LANCL3, LARP1, LAYN, LBX1, LCE1D, LCE2C, LCE3E, LCN2, LCP2, LDLRAD1, LDOC1, LEAP2, LEF1, LGALS14, LGALS8, LGALS9, LHCGR, LHFPL3, LHX1, LHX5, LHX6, LHX8, LILRA1, LILRA2, LILRA3, LILRB1, LILRB3, LIN28B, LIN7A, LINGO3, LIPH, LMO7, LMOD1, LMX1A, LMX1B, LONRF2, LOXL1, LPAR3, LPP, LRCH2, LRFN5, LRG1, LRP1B, LRP4, LRP5, LRRC32, LRRC34, LRRC3B, LRRC4, LRRK1, LRRK2, LRRN1, LRRN4, LRRTM1, LSAMP, LST1, LUM, LUZP2, LY6H, LY75, LYPD5, MAGT1, MAL, MAMDC2, MAN1C1, MAP1A, MAP1B, MAP4K1, MAP6, MAPK4, MARCHF1, MARCHF11, MARCO, MAT1A, MATK, MED12L, MEF2C, MEGF10, MEI1, MEOX2, MFAP2, MFSD2B, MFSD6L, MGA, MINAR1, MIXL1, MKX, MLNR, MMD2, MME, MMP14, MMP16, MMP24, MMP25, MNDA, MOGAT1, MOS, MOXD1, MPP1, MPP2, MPPED2, MPZ, MRGPRF, MS4A6A, MSC, MT1A, MT1E, MT1G, MT1M, MT3, MTA3, MTCP1, MTM1, MTMR1, MTMR11, MTUS1, MUC1, MUC15, MUC20, MXRA8, MYEF2, MYEOV, MYH11, MYH4, MYL5, MYO15B, MYO3A, MYOCD, MYOD1, NAA10, NAALAD2, NACAD, NAGS, NALCN, NALF1, NAV2, NCAM1, NCAM2, NCAN, NCCRP1, NCKAP5, NDRG4, NDUFB11, NDUFC2, NECAB1, NEFH, NEFL, NEFM, NEGR1, NEK6, NELL1, NEUROD1, NEUROG1, NEUROG2, NGF, NHLH1, NIBAN3, NID1, NID2, NIPAL4, NKAIN2, NKAIN3, NKAIN4, NKAPL, NKD2, NKX2-2, NKX2-3, NKX2-4, NKX2-5, NKX2-6, NKX2-8, NKX3-2, NKX6-1, NKX6-2, NLGN1, NLK, NLRP14, NLRP3, NMBR, NMUR1, NOL4, NOSTRIN, NOTO, NOVA1, NPAS4, NPB, NPBWR1, NPHS2, NPM2, NPR3, NPTX1, NPTX2, NPY, NPY2R, NPY5R, NR1H3, NR2E1, NRG3, NRIP3, NRN1, NRSN1, NRXN1, NSDHL, NSG1, NT5C1A, NT5E, NTM, NTMT2, NTNG1, NTNG2, NTRK3, NTSR1, NTSR2, NUDT11, NUPR1, NWD1, NXPH1, NXPH2, NXPH3, NYNRIN, OCA2, ODAD2, ODAPH, OGDHL, OLFM1, OLFM3, OLIG1, OLIG2, OLIG3, ONECUT2, OPCML, OPRD1, OPRK1, OPRM1, OR1F1, OR1J4, OR1L3, OR1N1, OR2AK2, OR2L3, OR2M3, OR2T10, OR2T3, OR2T4, OR2T6, OR4C12, OR4C3, OR4C6, OR4D2, OR51B5, OR51B6, OR51F2, OR51I1, OR52L1, OR56B4, OR5A1, OR5AR1, OR5L1, OR6P1, OR6Q1, OR7D4, OR8A1, OR8H2, OR8K5, OTP, OTUD5, OXGR1, P2RX2, P2RX5, P2RY6, PACSIN1, PACSIN3, PADI3, PALM2AKAP2, PALMD, PAM, PAMR1, PAQR9, PATE3, PAX1, PAX3, PAX5, PAX6, PAX7, PCDH10, PCDH15, PCDH20, PCDH8, PCDHA1, PCDHAC1, PCDHAC2, PCDHB1, PCDHB15, PCDHB2, PCDHGA10, PCDHGA2, PCDHGA4, PCDHGA5, PCDHGA7, PCDHGB1, PCDHGB2, PCDHGB3, PCDHGB4, PCDHGB5, PCDHGB6, PCDHGB7, PCK1, PCLO, PCSK1, PCSK1N, PCSK2, PDCD1LG2, PDE10A, PDE1C, PDE3A, PDE3B, PDE4B, PDE4D, PDE8B, PDGFD, PDGFRA, PDIA3, PDLIM4, PDPN, PDX1, PDZD4, PDZRN3, PEAR1, PENK, PEX5L, PGK1, PGLYRP4, PHACTR3, PHF21B, PHF8, PHKA1, PHKG1, PHOX2A, PHOX2B, PHYHIPL, PI4KB, PIK3CD, PIK3R6, PIM2, PITX2, PITX3, PKD2L2, PKHD1, PKHD1L1, PKIA, PKLR, PKN1, PKP1, PKP3, PLA2G4D, PLA2G7, PLAAT4, PLAAT5, PLCB1, PLCD4, PLCXD3, PLD5, PLEKHF2, PLEKHG6, PLEKHG7, PLP2, PLTP, PLXDC1, PLXNA3, PLXNA4, PLXNC1, PNMA8A, PNPLA2, PNPLA5, PODN, PODXL2, POM121L2, POMC, PON3, POPDC1, POPDC3, PORCN, POU2F2, POU3F1, POU3F3, POU4F1, POU4F2, POU4F3, PPIE, PPM1E, PPP1R14A, PPP1R16B, PPP2R2B, PQBP1, PRAME, PRDM12, PRDM14, PRDM5, PRDM6, PRDM8, PRELP, PREX1, PREX2, PRG4, PRICKLE3, PRKCB, PRKG1, PRLHR, PRLR, PRMT8, PROK2, PROM2, PRR15L, PRR16, PRR18, PRRG1, PRRG2, PRRX1, PRRX2, PRSS3, PRUNE2, PSD, PSG1, PSORS1C1, PTF1A, PTGDR, PTGER1, PTGER2, PTGIS, PTGS1, PTGS2, PTH2, PTH2R, PTK6, PTPN22, PTPN5, PTPRM, PTPRN, PTPRO, PTPRR, PTPRT, PTPRZ1, PTX3, PXN, PYCARD, PYGO1, PYHIN1, QPCT, QRFPR, RAB17, RAB25, RAB39A, RAB39B, RALYL, RAMP2, RASAL3, RASGRF1, RASGRF2, RASGRP2, RASGRP4, RASL10A, RASL11B, RASL12, RASSF10, RBM10, RBM20, RBM24, RBMS3, RBP1, RBP4, RCAN2, RCSD1, RELN, REM1, REM2, RETREG1, RFTN1, RFTN2, RGS17, RGS22, RGS7, RGS7BP, RHBDL2, RHCG, RIMS2, RIMS4, RIN1, RIPPLY2, RNF157, RNF180, RNF182, ROBO1, ROBO3, ROR2, RORB, RP2, RPH3A, RPL10, RPL36A, RPRM, RPRML, RPS6KA2, RRAD, RSPO2, RSPO4, RTL5, RTL8A, RTL8B, RTL8C, RTP4, RUSC1, RXFP3, RXRG, RYR1, RYR2, S100A13, S100A14, S100A6, S100A7, S100A7A, S100A8, S100P, S1PR1, SAA2, SACK1B, SALL1, SALL3, SARM1, SCARA5, SCG3, SCGB2A1, SCGB3A1, SCN3B, SCN5A, SCNN1D, SCRT1, SDK2, SDS, SEC31B, SELENBP1, SEMA4A, SEMA6D, SERP2, SERPINB3, SERPINB5, SEZ6, SEZ6L, SFMBT2, SFN, SFRP1, SFRP2, SFRP4, SFRP5, SGCZ, SH3GL2, SH3RF3, SHANK3, SHE, SHISA2, SHISA3, SHISA6, SHISA7, SHISA9, SHISAL2A, SHOX2, SIGLEC12, SIGLEC5, SIGLEC7, SIM1, SIM2, SIRPA, SIRPB1, SIRPG, SIX3, SIX6, SLAIN1, SLC10A2, SLC10A3, SLC10A4, SLC12A5, SLC13A5, SLC16A11, SLC16A12, SLC17A1, SLC17A8, SLC18A2, SLC18A3, SLC22A17, SLC24A4, SLC25A34, SLC26A1, SLC26A5, SLC26A8, SLC27A6, SLC2A14, SLC30A10, SLC32A1, SLC34A2, SLC35A2, SLC35F1, SLC35F3, SLC38A3, SLC39A2, SLC39A5, SLC43A3, SLC44A2, SLC45A4, SLC46A3, SLC47A1, SLC51B, SLC5A7, SLC5A8, SLC6A1, SLC6A11, SLC6A14, SLC6A15, SLC6A17, SLC6A2, SLC6A20, SLC6A3, SLC6A7, SLC7A4, SLC7A5, SLC7A8, SLC8A3, SLC9A3, SLC9A6, SLC9A9, SLCO4C1, SLFN11, SLIT1, SLIT2, SLIT3, SLITRK1, SLITRK3, SLITRK5, SMIM43, SMO, SMPDL3A, SNAI2, SNAP25, SNCA, SNCAIP, SNCB, SNTG2, SNX25, SNX31, SNX32, SOD3, SORBS1, SORCS1, SORCS2, SORCS3, SOX1, SOX11, SOX14, SOX17, SOX21, SOX7, SP9, SPACA5, SPANXN1, SPARC, SPATA12, SPATS1, SPDEF, SPEG, SPHKAP, SPINK13, SPMIP5, SPMIP7, SPNS3, SPRR1B, SPRR2D, SPRR2F, SPRR2G, SPSB4, SPTA1, SRD5A2, SRGN, SRPK3, SRRM4, SSPN, SSR4, SSTR1, SSTR2, SSTR4, SSTR5, ST6GAL1, ST6GAL2, ST6GALNAC3, ST6GALNAC5, ST8SIA1, ST8SIA2, ST8SIA3, ST8SIA4, ST8SIA5, ST8SIA6, STAC, STAC2, STAG3, STEAP1B, STING1, STK32B, STK33, STX1B, STXBP5L, STXBP6, SULT2B1, SULT4A1, SUSD5, SUV39H1, SV2C, SVEP1, SVOP, SYCP2L, SYN2, SYN3, SYNE1, SYNGR2, SYNM, SYNPO2, SYNPR, SYP, SYPL2, SYT1, SYT10, SYT15, SYT6, SYT9, SYTL1, TAC1, TACR3, TACSTD2, TAF9B, TAFA4, TAFA5, TAGAP, TAGLN3, TAMALIN, TANK, TBC1D25, TBX18, TBX2, TBX20, TBX21, TBX5, TBXT, TCEAL6, TCERG1L, TCF15, TDRD10, TDRD5, TEAD3, TEKT2, TEKT3, TFE3, TFPI2, TGFB1I1, THBD, THEM5, THSD7A, TIMM17B, TIMM8A, TLX1, TLX2, TLX3, TM6SF1, TM6SF2, TMC6, TMEFF1, TMEFF2, TMEM106A, TMEM108, TMEM119, TMEM130, TMEM132C, TMEM132D, TMEM132E, TMEM154, TMEM176A, TMEM176B, TMEM179, TMEM184A, TMEM187, TMEM196, TMEM215, TMEM220, TMEM229A, TMEM45B, TMEM74, TMLHE, TMPRSS11F, TMPRSS13, TMSB15A, TMSB15B, TNFRSF13C, TNFRSF8, TNFRSF9, TNFSF11, TOX2, TOX3, TPM2, TPPP3, TPRG1, TRAK1, TRAM1L1, TRH, TRHDE, TRIM17, TRIM29, TRIM36, TRIM58, TRIM67, TRIM71, TRIM9, TRPA1, TRPC4, TRPC6, TRPV2, TRPV6, TSHZ3, TSPAN11, TSPAN2, TSPYL2, TSPYL5, TSSK6, TSTD1, TTBK1, TTC28, TTC9B, TTYH1, TUBB2B, TUBB6, TWIST1, TWIST2, UBE2QL1, UBL4A, UCHL1, UCP1, UGT1A3, UGT3A2, UNC13A, UNC5A, UNC5C, UNC5CL, UNC5D, UNC80, UNCX, UPK3B, USH1C, UTF1, VANGL2, VASH1, VAT1L, VAV1, VAV3, VAX1, VBP1, VCAM1, VCAN, VEGFC, VENTX, VGLL2, VGLL3, VIPR2, VN1R4, VSIG2, VSTM2A, VSTM2B, VSX1, VWA3A, VWC2, VWCE, WASF3, WDR13, WDR17, WDR45, WDR72, WDR86, WFDC1, WFIKKN2, WIF1, WNK2, WNK3, WNT1, WNT16, WNT2, WNT7A, WNT9B, WRN, WSCD2, WT1, WTIP, WWP2, XAF1, XIRP1, XKR4, XKR7, ZAR1, ZBP1, ZBTB33, ZBTB8B, ZC3H12D, ZC3H7A, ZCCHC14, ZCCHC18, ZDBF2, ZDHHC22, ZFHX4, ZFP28, ZFP3, ZFP42, ZFP82, ZFPM2, ZFR2, ZIC1, ZIC4, ZIK1, ZNF135, ZNF154, ZNF177, ZNF182, ZNF205, ZNF214, ZNF215, ZNF217, ZNF229, ZNF232, ZNF257, ZNF275, ZNF280A, ZNF280B, ZNF285, ZNF320, ZNF334, ZNF354C, ZNF365, ZNF385B, ZNF385D, ZNF415, ZNF418, ZNF43, ZNF431, ZNF449, ZNF454, ZNF470, ZNF471, ZNF492, ZNF502, ZNF506, ZNF529, ZNF549, ZNF560, ZNF568, ZNF569, ZNF570, ZNF577, ZNF578, ZNF582, ZNF583, ZNF626, ZNF630, ZNF660, ZNF667, ZNF677, ZNF701, ZNF709, ZNF71, ZNF737, ZNF75D, ZNF761, ZNF763, ZNF793, ZNF804B, ZNF81, ZNF814, ZNF829, ZNF83, ZNF844, ZNF85, ZNF879, ZNF880, ZNF883, ZNF91, ZNF98, ZSCAN1, ZSCAN18, ZSCAN23, ZSWIM2
